Gene lists read by software from the paper's tables and supplementary files (Rummagene). Names were converted to human gene symbols, whatever the organism studied; row order is not kept.

Genes (17): GADD45B, AIP, CDKN1B, CDKN1A, MEN1, CDKN2A, PLAGL1, CDKN2B, GADD45G, MGMT, CDH1, CDKN2C, RASSF1, RB1, SOCS1, CDH13, RASSF3
Column: v1.xml-Table_1-Gene

Paper: PMC3943596
